Paper: PMC7981787
Source: Rummagene, which extracts columns of genes from supplementary tables. Genes are given as human symbols even where the study used another organism, and not in the table's order.

Column: NIHMS1679666-supplement-4.xlsx-Table_S3-gene
Caption: acids (SILAC) to compare the proteomes of siCTRL and siMETTL3/14 cells after IFN-β treatment (**Data S3**)
Genes (1043): AARS1 ACAA1 ACAA2 ACADVL ACAT1 ACAT2 ACLY ACOT7 ACP1 ACSL3 ACSL4 ACTA1 ACTA2 ACTB ACTBL2 ACTC1 ACTG1 ACTG2 ACTN1 ACTN2 ACTN3 ACTN4 ACTR2 ACTR3 ACTR3B ACTR3C ADSL AFG2A AGMAT AGPS AGR2 AGR3 AHCY AHNAK AIFM1 AIP AK2 AK4 AKR1A1 AKR1B1 AKR1B10 AKR1B15 AKR1C1 AKR1C3 AKR1C4 AKR1D1 ALDH18A1 ALDH1A1 ALDH1A2 ALDH1A3 ALDH1B1 ALDH2 ALDH4A1 ALDH7A1 ALDOA ALDOB ALDOC ALYREF ANP32A ANP32B ANXA11 ANXA2 ANXA3 ANXA4 ANXA5 ANXA6 ANXA7 AP1B1 APEX1 APMAP APOL2 APRT ARCN1 ARF1 ARF3 ARF4 ARHGAP5 ARHGDIA ARL6IP1 ARL8B ARPC1B ARPC2 ARPC3 ARPC4 ARPC4-TTLL3 ARPC5 ATAD3A ATAD3C ATG4B ATIC ATL3 ATP1A1 ATP1A2 ATP1A3 ATP1A4 ATP1B1 ATP1B3 ATP2A1 ATP2A2 ATP2A3 ATP5F1A ATP5F1B ATP5F1C ATP5F1D ATP5MF ATP5MF-PTCD1 ATP5MG ATP5PB ATP5PD ATP5PO ATP6V1A ATP6V1B2 ATP6V1C1 B2M BLMH BLVRB BOLA2 BOLA2B BPNT1 BRD10 BSG BTF3 BZW2 C1QBP CAB39 CACYBP CALD1 CALR CALU CAND1 CANX CAP1 CAP2 CAPN1 CAPNS1 CAPRIN1 CAPZA1 CAPZA2 CAPZB CAT CBR1 CCT2 CCT3 CCT4 CCT5 CCT6A CCT6B CCT7 CCT8 CD151 CD63 CDC42 CDK1 CDK12 CDK13 CDK14 CDK15 CDK16 CDK17 CDK18 CDK2 CDK3 CDK4 CDK5 CDK6 CDK9 CEACAM1 CFL1 CFL2 CKAP4 CKB CLIC1 CLTC CLTCL1 CMPK1 CNBP CNDP2 CNN2 CNN3 COG3 COPA COPB1 COPB2 COPG1 COPG2 COPS3 COPZ1 CORO1B COX4I1 COX5A CPNE1 CPT2 CRYZ CS CSE1L CSRP1 CSTB CTSC CTSD CTTN CYB5A CYB5R3 CYC1 CYCS DAD1 DARS1 DBI DDB1 DDOST DDT DDTL DDX1 DDX17 DDX21 DDX39A DDX39B DDX3X DDX3Y DDX5 DHCR24 DHCR7 DHX15 DHX9 DLAT DLD DLST DNAJA1 DPP3 DPYSL2 DSTN DTYMK DYNC1H1 DYNLL1 DYNLL2 EBP ECH1 ECHS1 ECI1 EEF1A1 EEF1A2 EEF1B2 EEF1D EEF1E1 EEF1G EEF2 EFTUD2 EGFR EIF2S1 EIF2S2 EIF2S3 EIF2S3B EIF3A EIF3B EIF3C EIF3CL EIF3E EIF3F EIF3G EIF3I EIF3J EIF3K EIF3L EIF3M EIF4A1 EIF4A2 EIF4A3 EIF4B EIF4G1 EIF4G3 EIF4H EIF5 EIF5A EIF5A2 EIF5AL1 EIF6 ELAVL1 ENO1 ENO2 ENO3 EPCAM EPHA2 EPPK1 EPRS1 ERBB2 ERBB4 ERH ERLIN1 ERLIN2 ERP29 ESD ESYT1 ETF1 ETFA ETFB EZR FABP1 FABP5 FADS2 FARSA FASN FAU FBXO2 FDPS FEN1 FKBP1A FKBP4 FLNA FLNB FLNC FTH1 FUBP1 FUS G3BP1 GANAB GAPDH GAPDHS GATM GCSH GDI1 GDI2 GFPT1 GFPT2 GLB1 GLO1 GLRX GLRX3 GLS GLUD1 GLUD2 GMFB GML GNAI1 GNAI2 GNAI3 GNAL GNAO1 GNAS GNAT1 GNAT2 GNAT3 GNB1 GNB2 GNB3 GNB4 GNPDA1 GOT1 GOT2 GPI GRHPR GRPEL1 GSR GSS GSTK1 GSTM1 GSTM3 GSTM4 GSTM5 GSTO1 GSTP1 H1-1 H1-2 H1-3 H1-4 H1-5 H1-6 H2AC1 H2AC11 H2AC12 H2AC14 H2AC18 H2AC20 H2AC25 H2AC4 H2AC6 H2AC7 H2AJ H2AX H2AZ1 H2AZ2 H2BC1 H2BC11 H2BC12 H2BC12L H2BC13 H2BC14 H2BC15 H2BC17 H2BC18 H2BC21 H2BC26 H2BC3 H2BC5 H2BC9 H3-3A H3-3B H3-4 H3-5 H3-7 H3C1 H3C15 H4C1 HACD2 HACD3 HADH HADHA HADHB HAT1 HDGF HDLBP HEBP1 HINT1 HINT2 HLA-B HLA-C HMGB1 HMGB2 HMGCL HMGCS1 HMGCS2 HNRNPA0 HNRNPA1 HNRNPA1L2 HNRNPA2B1 HNRNPAB HNRNPC HNRNPCL1 HNRNPCL2 HNRNPD HNRNPF HNRNPH1 HNRNPH2 HNRNPK HNRNPM HNRNPR HNRNPU HSD17B10 HSD17B11 HSD17B12 HSD17B4 HSDL1 HSDL2 HSP90AA1 HSP90AB1 HSP90B1 HSPA1A HSPA2 HSPA4 HSPA4L HSPA5 HSPA6 HSPA8 HSPA9 HSPB1 HSPD1 HSPE1 HSPE1-MOB4 HSPH1 HYDIN HYOU1 ICAM1 IDH1 IDH2 IDH3A IFIT1 IFITM1 IFITM2 IFITM3 IGF2BP1 IGF2BP2 IGF2BP3 ILF2 IMMT IMPDH2 IPO4 IPO5 IPO7 IQGAP1 ISG15 ITM2B ITPA KARS1 KATNAL2 KHSRP KLK9 KPNA2 KPNA3 KPNB1 KRABD2 KRT18 LAMP1 LAMP2 LAP3 LASP1 LCP1 LDHA LDHAL6A LDHB LDHC LGALS1 LGALS3 LIN28B LIN7A LIN7C LMAN1 LMAN2 LMNA LONP1 LRPAP1 LRPPRC LRRC47 LRRC59 LSM2 LYPLA2 M6PR MAOA MAOB MAP1LC3A MAP1LC3B MAP1LC3B2 MAP4 MAPK1 MAPK3 MAPK4 MAPK6 MAPRE1 MARCKS MARCKSL1 MAT1A MAT2A MCM2 MCM3 MCM6 MCM7 MDH1 MDH2 ME1 MGST1 MIF MND1 MRI1 MSN MT-CO2 MTCH2 MTHFD1 MTPN MVD MX1 MX2 MYDGF MYH11 MYH14 MYH9 MYL12A MYL12B MYL6 MYL6B NACA NAMPT NAP1L1 NAPA NARS1 NASP NDFIP1 NEDD4 NEFM NHERF1 NIPSNAP1 NME1 NME1-NME2 NME2 NONO NPEPPS NPM1 NPM3 NQO1 NSDHL NSFL1C NUCLEOLIN NUDC NUDT21 OAS2 OAS3 OLA1 OSBP OSTC OTUB1 P4HB PA2G4 PABPC1 PABPC1L PABPC1L2A PABPC3 PABPC4 PAFAH1B3 PAICS PAK1 PAK2 PAK3 PARK7 PC PCBP1 PCBP2 PCBP3 PCBP4 PCMT1 PCNA PDCD5 PDCD6IP PDE6H PDIA3 PDIA4 PDIA6 PDLIM1 PDLIM5 PEBP1 PEDS1-UBE2V1 PEPD PFN1 PGAM1 PGAM2 PGAM4 PGD PGK1 PGK2 PGLS PGM1 PGM3 PHB1 PHB2 PHGDH PITPNB PKLR PKM PLD3 PLEC PLIN3 PLS1 PLS3 PML PON2 POR POTEE POTEF POTEI POTEJ POU2F2 PPA1 PPIA PPIAL4A PPIAL4D PPIAL4F PPIB PPIF PPP1CA PPP1CB PPP1CC PPP2R1A PPP6C PRDM10 PRDX1 PRDX2 PRDX3 PRDX4 PRDX5 PRDX6 PRKCSH PRKDC PRPF19 PRXL2A PSAT1 PSMA1 PSMA2 PSMA3 PSMA4 PSMA5 PSMA6 PSMA7 PSMA8 PSMB1 PSMB2 PSMB3 PSMB4 PSMB5 PSMB6 PSMB7 PSMC1 PSMC2 PSMC3 PSMC4 PSMC5 PSMC6 PSMD1 PSMD11 PSMD12 PSMD13 PSMD14 PSMD2 PSMD3 PSMD4 PSMD5 PSMD8 PSME1 PSME2 PSME3 PSMF1 PSPH PTBP1 PTGES3 PTGR1 PTMS PYCR1 PYCR2 QDPR QPRT RAB10 RAB11A RAB11B RAB13 RAB15 RAB1A RAB1B RAB2A RAB2B RAB35 RAB39A RAB5A RAB5B RAB5C RAB6A RAB6B RAB7A RAB8A RAB8B RAC1 RAC2 RAC3 RACK1 RAD23B RAN RANBP1 RANGAP1 RAP1A RAP1B RARS1 RBBP4 RBBP7 RBM14 RBM3 RBM39 RBP4 RDX REEP5 REEP6 RHOA RHOC RNH1 RPL10 RPL10A RPL10L RPL11 RPL12 RPL13 RPL13A RPL14 RPL15 RPL17 RPL18 RPL18A RPL19 RPL21 RPL22 RPL23 RPL23A RPL24 RPL26 RPL26L1 RPL27 RPL27A RPL28 RPL29 RPL3 RPL30 RPL31 RPL32 RPL34 RPL35 RPL35A RPL36 RPL38 RPL4 RPL5 RPL6 RPL7 RPL7A RPL8 RPL9 RPLP0 RPLP1 RPLP2 RPN1 RPN2 RPS10 RPS10-NUDT3 RPS11 RPS12 RPS13 RPS14 RPS15 RPS15A RPS16 RPS17 RPS18 RPS19 RPS2 RPS20 RPS21 RPS23 RPS24 RPS25 RPS26 RPS27 RPS27A RPS27L RPS28 RPS29 RPS3 RPS3A RPS4X RPS4Y1 RPS4Y2 RPS5 RPS6 RPS6KA1 RPS6KA2 RPS6KA3 RPS6KA6 RPS7 RPS8 RPS9 RPSA RPSA2 RRBP1 RTN3 RTN4 RTTN RUVBL1 S100A10 S100P SAR1A SAR1B SARNP SCARB2 SCFD1 SCP2 SDCBP SEC13 SEC23A SEC31A SEC61A1 SEC61A2 SEC61G SERBP1 SERPINB1 SERPINH1 SET SETSIP SFN SFPQ SHMT1 SHMT2 SKP1 SLC12A1 SLC1A5 SLC25A1 SLC25A11 SLC25A13 SLC25A3 SLC25A31 SLC25A4 SLC25A5 SLC25A6 SLC39A14 SLC3A2 SLIRP SND1 SNRPA SNRPB SNRPB2 SNRPD2 SNRPD3 SNRPE SNRPN SNX3 SOD1 SOD2 SP100 SPATS2L SPTAN1 SPTB SPTBN1 SPTBN2 SQSTM1 SRM SRP14 SRP9 SRSF2 SRSF3 SRSF4 SRSF6 SRSF8 SSB SSR1 SSR4 ST13 STAT1 STIP1 STMN1 STMN2 STOM STRAP STT3A SUGT1 SULT2A1 SUMO2 SUMO3 SUMO4 SURF4 SWAP70 SYNCRIP SYPL1 TAGLN TAGLN2 TALDO1 TARDBP TARS1 TBCA TCP1 TECR TFRC TGM2 TICAM2 TIMM44 TKT TLN1 TM9SF3 TMCO1 TMED10 TMED7 TMED9 TMEM109 TMPO TOMM40 TOMM70 TOP1 TOP1MT TPI1 TPM3 TPM4 TPR TPT1 TRAP1 TRAPPC3 TTLL12 TUBA1A TUBA1B TUBA1C TUBA4A TUBA4B TUBA8 TUBAL3 TUBB TUBB1 TUBB2A TUBB2B TUBB3 TUBB4A TUBB4B TUBB6 TUBB8 TUFM TXN TXNDC12 TXNDC17 TXNDC5 TXNL1 TXNRD1 TXNRD2 U2AF1 U2AF1L4 U2AF2 UBA1 UBA52 UBB UBC UBE2L6 UBE2N UBE2NL UBE2V1 UBE2V2 UCHL1 UCHL3 UGDH UGP2 UPF1 UQCRC1 UQCRC2 UQCRQ UROD USO1 USP14 USP5 UTS2 VAMP8 VAPA VARS1 VAT1 VCL VCP VDAC1 VDAC2 VIL1 VIM VPS29 VPS35 VTA1 WDR1 XPO1 XRCC5 XRCC6 XRN2 YARS1 YBX1 YBX2 YBX3 YWHAB YWHAE YWHAG YWHAH YWHAQ YWHAZ ZC3H15 ZNF90 ZYX

Column: NIHMS1679666-supplement-6.xls-RT-qPCR_Primers-Target_Name
Caption: Plus or QuantStudio 6 Flex RT-PCR systems. The oligonucleotide sequences used are listed in **Data S5**
Genes (7): EIF2AK2 HPRT1 IFITM1 ISG15 MX1 RPL30 SON

Column: NIHMS1679666-supplement-3.xlsx-Table_S2_2_MeTDiff_m6A_Peaks-utr5
Caption: (Dominissini et al., 2012; Meyer et al., 2012). After defining the ISGs (Figure S3A; **Data S2**)
Genes (1450): AAAS AAMDC ABCA7 ABCF1 ABHD17B ABL1 ACIN1 ACOT2 ACSL3 ACTMAP ADAMTS10 ADHFE1 ADNP AFF1 AFTPH AGBL2 AGBL5 AGER AGO3 AGT AHSA1 AIF1L AJUBA AKAP13 AKAP8 AKT1S1 ALDH4A1 ALDOC ALKBH2 ALKBH6 AMDHD2 AMH AMIGO2 AMIGO3 AMT ANAPC5 ANAPC7 ANKEF1 ANKHD1 ANKLE2 ANKRD13D ANKRD39 ANKRD46 ANKZF1 ANP32E AOC2 AOC3 AP2M1 AP4S1 AP5M1 APOA1 APOA2 APOL1 APOL2 APOL6 APPL2 ARAP1 ARB2A ARFRP1 ARHGAP11B ARHGAP5 ARHGEF11 ARHGEF12 ARHGEF25 ARID2 ARID4A ARIH2 ARK2N ARL14EP ARL4A ARL6IP4 ARMCX3 ARMCX5 ARMCX6 ARPC4 ASB7 ASGR1 ATAT1 ATE1 ATF6B ATF7 ATF7IP ATF7IP2 ATG4C ATP5F1E ATP5MC2 ATP5PF ATP6V0B ATP6V1D ATP8B1 ATPSCKMT ATRIP ATXN1 ATXN7L3 AURKB B3GALT4 B4GALT3 B4GALT4 BACC1 BAIAP2L2 BAX BAZ2B BBS1 BCAP29 BCAT2 BCL2L1 BCL2L12 BCL2L13 BCL2L2-PABPN1 BCLAF3 BCS1L BEND7 BGLAP BHMT2 BIN3 BIRC2 BIVM BLOC1S2 BMP4 BNIPL BORCS8-MEF2B BRCA1 BRD3OS BRF1 BRICD5 BRMS1 BSCL2 BTBD3 BTG1 C11orf24 C12orf57 C14orf119 C14orf93 C17orf107 C18orf32 C18orf54 C19orf53 C1GALT1C1 C1QBP C1QTNF9 C1orf35 C22orf39 C3 C3orf62 C4A C4orf36 C6orf136 C6orf47 C8orf82 CABYR CALCOCO2 CALD1 CALML4 CARD16 CARD8 CAST CATSPER3 CATSPER4 CATSPERB CAVIN4 CBFA2T2 CCAR2 CCDC122 CCDC125 CCDC138 CCDC14 CCDC150 CCDC24 CCDC25 CCDC28A CCDC47 CCDC80 CCDC82 CCNDBP1 CCNL2 CCR1 CCS CD2BP2 CD68 CDC42BPA CDC42SE1 CDC42SE2 CDH24 CDK3 CDK5RAP2 CDKN2C CDR2 CDRT4 CEACAM19 CENPS-CORT CEP164 CEP192 CES2 CFAP141 CFAP251 CFB CGGBP1 CHD2 CHD7 CHD9 CHERP CHFR CHML CHMP4A CHORDC1 CHRNB1 CHST9 CHTF8 CHTOP CIDEB CIRBP CISD3 CKAP2 CLASP1 CLASRP CLDN12 CLDN15 CLIP1 CLK1 CMC4 CMTR2 CNKSR3 CNOT12 CNOT4 CNP CNTD1 CNTRL CNTROB COA4 COA6 COASY COL11A2 COPRS COPS7B COQ8A CORO1C COX14 COX4I1 CPEB4 CPNE9 CPT1B CREB3L4 CREM CRYGS CSNK1A1 CSNK1G3 CTCF CTNNBL1 CTNND1 CUL4B CUL9 CXorf65 CYB561A3 CYBA CYBC1 CYP1A1 CYP26C1 CYP27B1 CYP39A1 CYREN CYSTM1 DAPK3 DBNL DBP DCAF16 DCAF8 DCUN1D1 DCUN1D2 DDAH2 DDIT3 DDX24 DECR2 DEF6 DEMA1 DENND2A DENND2B DENND4B DGKQ DHCR7 DHDDS DHRS3 DHX32 DHX34 DHX36 DHX37 DHX57 DHX58 DICER1 DIXDC1 DLC1 DLGAP4 DLK2 DLX1 DMAC2 DMPK DNAJB4 DNAJC10 DNAJC16 DNAJC22 DNAJC9 DNASE1 DND1 DNMT1 DOK3 DOK4 DONSON DSN1 DST DSTYK DTX3 DUSP6 DVL2 E2F6 EBAG9 EBP ECHDC1 ECI1 ECM1 EDC4 EED EEF1D EEF1G EFCAB10 EFCAB8 EGFL8 EGLN2 EHBP1 EHMT1 EIF1AD EIF3B EIF4A1 EIF4G1 EIF4G2 ELF1 ELF3 ELK3 ELMO3 ELMOD3 ELOVL6 EMC9 ENDOV ENTREP3 EPB41 EPB41L2 EPN1 EPS8L2 ERAS ERC1 ERCC5 ERP29 ERVK3-1 ESF1 ESPNL ESYT1 EVA1A EXO5 EXOSC6 EXT1 EZH1 FADS1 FAM111A FAM114A1 FAM131A FAM174C FAM217B FAM50A FANCB FASTKD1 FASTKD4 FAT1 FBF1 FBH1 FBXL4 FBXO34 FBXO39 FBXO46 FBXO48 FBXO6 FBXW2 FBXW7 FCHSD2 FDFT1 FDX2 FES FGB FGD4 FILIP1L FIZ1 FKBP11 FKRP FLAD1 FLOT1 FLOT2 FLRT3 FMNL2 FN3KRP FOXA2 FOXJ1 FRYL FUT3 FYTTD1 GABARAP GADD45B GAL3ST4 GALE GALNT1 GANAB GAPVD1 GARRE1 GATA4 GBA2 GBP2 GCA GCAT GCNT3 GDF15 GDI1 GET4 GGA1 GGA2 GGPS1 GIGYF2 GIPC1 GJA1 GJB1 GLCCI1 GLOD4 GLTPD2 GMPPA GNAS GNB3 GNB5 GNE GNPNAT1 GOLGA3 GPANK1 GPAT4 GPATCH2L GPATCH3 GPBP1 GPBP1L1 GPER1 GPN2 GPR137 GPR162 GPR35 GPS2 GPSM2 GPX2 GRAMD2A GRHPR GRIA3 GSDMB GSDME GSK3B GTF2E1 GTF2H1 GTF2H4 GTPBP2 GTPBP3 H2AX HAMP HAPLN4 HARBI1 HAUS3 HAUS8 HAX1 HDAC10 HDHD3 HDLBP HERC3 HIRIP3 HIVEP1 HMGA2 HMGB1 HMGB2 HMGN2 HMGXB4 HMOX2 HNRNPA1L2 HNRNPC HNRNPD HNRNPF HOMER1 HOMEZ HOOK2 HOXA3 HOXC6 HOXC9 HPS5 HSD17B1 HSD17B8 HSD3B7 HSH2D HSP90B1 HSPA8 HYPK ICAM4 IFFO1 IFI16 IFI27 IFI44 IFIT1 IFITM1 IFT20 IGF2 IGSF3 IK IL10RB IL11RA IL17D IL18BP IL1RN IL32 ILK IMPDH2 ING5 INPP5E INPP5K INTS11 INTS15 IP6K1 IP6K2 IPO4 IQCK IQGAP1 IRAK1 IRF3 ISG20L2 ISX ITGA10 ITGAE ITGB1BP2 ITPRID2 JADE2 JMJD7 JOSD1 KANK1 KARS1 KAT14 KBTBD2 KBTBD3 KBTBD4 KCNJ14 KCNK7 KCNMB3 KDM2A KDM3B KHNYN KISS1 KLF7 KLHDC3 KLHL23 KNOP1 KRCC1 KRI1 KRT8 KRTCAP3 KTN1 KXD1 LAG3 LAMTOR4 LARP6 LBHD1 LCAT LCOR LENEP LETMD1 LHX3 LIG3 LIMA1 LIMD2 LIME1 LIN37 LIPA LIPT1 LLGL2 LMO7 LNP1 LNPK LONP1 LPAR2 LRFN3 LRIF1 LRP12 LRP2BP LRP6 LRRC23 LRRC41 LRRC73 LSR LTB4R LTB4R2 LTBP3 LUC7L LUZP1 LY6G5B LY6G5C LYG1 LYPD1 LYRM1 LYSMD4 LZTS2 MAD1L1 MADD MAN2C1 MANBAL MAP2K7 MAP3K11 MAP3K8 MAP4K2 MAPK7 MARCHF9 MARVELD2 MASP1 MATR3 MAZ MBD1 MBD5 MBLAC1 MBNL1 MCM10 MCM8 MDK MDP1 MED26 MEIS1 MEIS2 MEPCE MERTK METTL13 METTL3 METTL4 METTL6 MFAP3 MFAP3L MGA MGAT1 MGAT4B MICAL1 MID1IP1 MIF4GD MIMS1 MINDY1 MIS12 MLH3 MLLT3 MMP14 MNMIP1 MORC2 MORC3 MORF4L2 MPDU1 MPDZ MPP4 MPST MPV17 MRFAP1 MRM1 MRNIP MRPL24 MRPL27 MRPL28 MRPL36 MRPL51 MRPL52 MRPL53 MRPS15 MRPS16 MRPS21 MSANTD1 MSANTD4 MSH5 MSH6 MSL1 MSL2 MT1G MT1X MT2A MTA2 MTERF2 MTERF4 MTF1 MTFR1 MTFR1L MTG2 MTHFS MTHFSD MTIF3 MTNAP1 MTRFR MTSS2 MTUS1 MVB12A MVP MX1 MX2 MYG1 MYL12A MYLIP MYO18A N4BP2L1 NAB1 NACA NADK2 NADSYN1 NAGK NBPF1 NCAPD2 NCAPH NCBP2 NCOA7 NDUFB1 NDUFB2 NDUFS3 NDUFS8 NDUFV1 NECAB3 NFATC2IP NFATC3 NFE2L1 NFE2L2 NFIA NFKBIZ NGRN NHERF1 NHERF4 NIF3L1 NIT1 NKX3-2 NLK NLRP1 NME3 NME6 NOL7 NOLC1 NONO NOP2 NOVA1 NPB NPEPL1 NPFF NPLOC4 NPM1 NPPA NR1H3 NR2F2 NR5A2 NRAS NRDC NRIP1 NRN1L NRP1 NTMT1 NUAK1 NUBP2 NUDC NUDT1 NUDT2 NUP210L NUP214 NUP62 NUP85 NVL NXF1 NXPE3 OAS1 OAZ2 ODF2 OGDH OGFOD2 OGFR OLFML3 ORAI3 ORMDL1 ORMDL2 OSGEPL1 P2RY11 P4HB PA2G4 PABIR2 PABPC1L PABPC4 PABPN1 PAK1 PALMD PALS1 PAM16 PANK2 PANK3 PAQR6 PARD3 PARP6 PARP8 PAX6 PBX2 PBXIP1 PCBP4 PCDHB16 PCDHGB7 PCF11 PCGF3 PCIF1 PCNX2 PCSK6 PCYT2 PDF PDHA1 PDZK1 PEAK1 PES1 PFDN5 PFN1 PGBD2 PGGHG PGRMC2 PHF1 PHF11 PHF23 PHF3 PHLDB2 PHOSPHO2 PI4KB PIAS2 PIERCE1 PIGA PIGBOS1 PIGC PIK3C2B PIK3R4 PILRA PILRB PIP4K2B PITPNM1 PKMYT1 PLAGL1 PLAUR PLD1 PLEKHA4 PLEKHA5 PLEKHG2 PLEKHG5 PLEKHO1 PLIN5 PLOD3 PLPP5 PLPPR2 PLXND1 PMF1 PMM2 PNKP POFUT3 POFUT4 POLR1D POLR2C POLR2F POLR2G POLR2H POLR3A POM121 PON2 POPDC3 PPFIA4 PPIA PPM1A PPM1B PPM1K PPOX PPP1R10 PPP1R18 PPP1R8 PPP1R9A PPP2R2A PPP3CB PPP5C PPP6R2 PPRC1 PPWD1 PQBP1 PRAF2 PRDX5 PRH1 PRKAB1 PRKAG1 PRKD2 PRKD3 PRORP PROX1 PRR13 PRR15 PRR4 PRSS53 PRUNE1 PSMA4 PSMB8 PSMC3IP PSME2 PSME3IP1 PSMG1 PSPC1 PSPN PTBP1 PTER PTH2R PTK2 PTP4A1 PTP4A2 PTPN1 PTPN12 PUS3 PUS7L PXN PYGO2 PYROXD2 QRICH1 QTMAN R3HDM2 RAB17 RAB27A RAB30 RAB3IP RABGAP1 RABGEF1 RACK1 RAD23A RAD54L RAD9A RALGAPA2 RAP2C RASL10A RAVER2 RBBP8 RBIS RBM12 RBM23 RBM33 RBM4B RBM6 RBPMS RC3H1 RCC1 RDH14 RDX RECQL5 REM2 REP15 REPIN1 RER1 RERE RFFL RFWD3 RGL2 RGL4 RGS3 RHBDD1 RHBDD3 RHBDL1 RHOF RIC8B RILP RINL RIT1 RMI2 RMND1 RND3 RNF128 RNF146 RNF148 RNF215 RNF43 RNF6 RNH1 RNLS RNMT RNPS1 ROBO1 ROCK2 ROGDI RPL18A RPL22 RPL27A RPL36A RPL36AL RPL6 RPP21 RPS6KB2 RPS6KL1 RRBP1 RRM1 RSBN1L RSKR RSPRY1 RSRC2 RUBCNL RUNX1 RUSC1 S100A13 S100PBP SAC3D1 SACS SAFB2 SAMD1 SAP25 SAP30BP SAPCD1 SAR1A SARAF SARS2 SART3 SATB2 SAYSD1 SCAMP3 SCAND1 SCFD2 SCRIB SDC2 SDR39U1 SEC14L1 SEMA4G SEMA6A SENP3 SENP5 SEPHS1 SEPTIN9 SERPINA1 SERPINA3 SERPINA5 SERPINA6 SERPINB8 SERTAD2 SERTAD3 SESN1 SETD1B SEZ6L2 SF3B6 SGMS1 SGSM3 SH2B2 SH3BGRL3 SH3BP1 SH3D19 SHFL SIAE SIAH1 SIGIRR SIPA1 SIRT6 SIRT7 SKIL SLAIN2 SLC12A9 SLC13A3 SLC15A3 SLC1A5 SLC20A2 SLC23A3 SLC24A1 SLC25A1 SLC25A35 SLC25A46 SLC26A6 SLC27A3 SLC35A2 SLC35B2 SLC35C1 SLC35H1 SLC37A4 SLC39A5 SLC39A6 SLC39A7 SLC3A2 SLC41A2 SLC44A4 SLC50A1 SLC51A SLC8B1 SLC9A1 SLC9B1 SLFN12 SLMAP SLU7 SMAD4 SMARCAD1 SMARCAL1 SMC2 SMCO4 SMDT1 SMG8 SMIM15 SMIM19 SMPD1 SMPX SMUG1 SNAP47 SNAPC3 SNAPC5 SNORC SNRK SNRNP70 SNRPD2 SNRPD3 SNRPE SNTB1 SNX11 SNX19 SOX15 SP110 SP8 SPA17 SPAG8 SPATA32 SPATS2 SPC25 SPECC1L SPEM1 SPEN SPG21 SPG7 SPMIP6 SPRING1 SPRY1 SPRY2 SPSB2 SPTLC3 SQLE SRPK1 SRR SRRM5 SSC5D SSH3 SSX2IP ST3GAL1 ST3GAL3 ST6GAL1 STAC3 STAG2 STARD10 STAT6 STAU2 STBD1 STIM2 STK11 STMN1 STX16 STXBP2 SULT1E1 SUMO4 SUOX SUPT16H SUPT4H1 SUPT6H SUV39H2 SWAP70 SYCE1L SYMPK SYNJ2 SYNRG SZT2 TAB2 TACC1 TADA3 TAF10 TAF15 TAF2 TAF6 TAF7 TAGLN TANK TAOK2 TAPBP TARS1 TAX1BP3 TBC1D14 TBC1D17 TBC1D22A TBCD TBCEL TBX3 TCAP TCEAL1 TCEAL4 TCEAL8 TCEAL9 TCF7L2 TDP1 TEDC2 TES TEX10 TFCP2 TFIP11 TFPT THAP2 THAP3 THAP4 THOC5 THOC6 TIAM2 TIGD2 TIGD3 TIGD7 TIMM13 TIMM9 TJAP1 TKFC TLCD2 TLE3 TM2D2 TM9SF1 TMC4 TMCC1 TMCO6 TMEM106A TMEM126B TMEM132A TMEM161A TMEM168 TMEM205 TMEM219 TMEM223 TMEM240 TMEM265 TMEM267 TMEM35B TMEM60 TMEM63C TMEM79 TMEM86B TMEM88 TMEM95 TMEM97 TMOD4 TMT1A TMUB1 TNFRSF12A TNFRSF25 TNPO2 TNXB TOMM40 TOMM5 TOR1AIP2 TPD52 TPI1 TPM1 TPM4 TRA2A TRAF4 TRAK1 TRAP1 TRAPPC2B TRAPPC2L TRAPPC3 TREX2 TRIM26 TRIM34 TRIM38 TRIM39-RPP21 TRIM56 TRIM6 TRIM65 TRMT6 TRMU TRPV1 TSACC TSC22D1 TSFM TSHZ2 TSLIG1 TSTD1 TSTD2 TTC3 TTC36 TTF1 TTI2 TTLL3 TUBA4A TUBB3 TUFT1 TULP3 TULP4 TUSC2 TUT1 TUT7 TXNDC12 TXNL4A U2AF1L4 U2AF2 U2SURP UAP1 UBA52 UBB UBD UBE2C UBE2G1 UBE2J2 UBE4B UBL4A UBTF UCK2 UCKL1 UCN UFSP1 UGT1A6 UGT2B7 UIMC1 ULK3 UNC119 UPF2 USF1 USP19 USP21 USP33 USP53 USP54 USPL1 UTP14C UVRAG VANGL1 VCF1 VCP VCPKMT VEGFA VEZF1 VIL1 VPS13D VPS29 VPS45 VPS8 VSNL1 WAPL WBP1 WDR20 WDR25 WDR53 WDR55 WDR6 WDR88 WDR97 WEE1 WFIKKN1 WNK4 WRAP53 WRNIP1 WSB2 WTAP XKR8 XPO1 YIPF3 YJU2B YME1L1 YTHDC1 YTHDF2 YTHDF3 ZAR1 ZBTB11 ZBTB22 ZBTB35 ZBTB5 ZBTB7B ZBTB9 ZC2HC1B ZCCHC17 ZCCHC2 ZCCHC8 ZCCHC9 ZDHHC5 ZFTRAF1 ZFX ZFYVE21 ZGRF1 ZHX3 ZMAT2 ZMYM3 ZMYND15 ZNF101 ZNF106 ZNF117 ZNF136 ZNF146 ZNF148 ZNF155 ZNF174 ZNF19 ZNF197 ZNF20 ZNF227 ZNF230 ZNF248 ZNF253 ZNF257 ZNF28 ZNF280D ZNF286A ZNF329 ZNF33A ZNF343 ZNF347 ZNF35 ZNF384 ZNF397 ZNF410 ZNF415 ZNF43 ZNF432 ZNF440 ZNF444 ZNF446 ZNF513 ZNF528 ZNF544 ZNF559 ZNF559-ZNF177 ZNF565 ZNF577 ZNF579 ZNF580 ZNF581 ZNF592 ZNF596 ZNF608 ZNF609 ZNF614 ZNF639 ZNF644 ZNF653 ZNF654 ZNF664 ZNF668 ZNF682 ZNF691 ZNF700 ZNF706 ZNF714 ZNF75A ZNF761 ZNF780B ZNF79 ZNF808 ZNF83 ZNF841 ZNF844 ZNF846 ZNF91 ZNHIT3 ZRANB1 ZSCAN25 ZSCAN26 ZSCAN5A ZYG11A ZYX ZZZ3
